Paper: PMC10085606
Gene lists read by software from the paper's tables and supplementary files (Rummagene). Names were converted to human gene symbols, whatever the organism studied; row order is not kept.

Column: aging-15-204615-s003.docx-0-id
Caption: two clinical features, and 324 genes were significantly associated with only one clinical feature (**Supplementary Table 3**)
Genes (338): ABCC1, ACBD6, ACER3, ACTR5, ADA, ADPRHL1, ADRB3, AHCTF1, ALKBH4, AMN, AMT, ANKRA2, ANKRD26, ANKRD34A, ANKRD49, ANXA1, ANXA5, ANXA7, AP4S1, AP5M1, APLP1, APOC2, ARF3, ARFIP1, ASPA, ASPNAT, ASRGL1, ATAD3A, ATAD3B, ATF5, ATM, ATP10D, ATP2B3, ATP4A, ATP5PO, ATP6V0E2, AURKA, B4GALNT4, B4GALT5, BAZ2A, BBIP1, BCAN, BCL2L2, BCL7A, BCL9L, BICDL1, BICRAL, BIRC2, BIRC7, BRCA1, BUB1B, C10orf143, C1QTNF7, C6orf62, CACNA1B, CACNB3, CASR, CAT, CBR4, CBS, CCDC59, CCDC82, CCNG2, CCNQ, CCT6A, CD320, CDC20, CDC25A, CDC25B, CDC45, CDC7, CDCA2, CDCA3, CDK4, CDKN2A, CENPF, CENPL, CENPM, CENPV, CENPW, CFAP73, CHLSN, CHTF18, CKS2, CLDND2, CLGN, CNNM1, CNOT2, CNPY2, COA5, COA6, COX6B1, CPNE6, CREB3, CRK, CSE1L, CSMD1, CSNK1D, CTPS1, CTSV, CUL5, CYFIP2, DDX11, DENR, DGAT1, DHRS1, DHX37, DMTN, DNAAF5, DNAAF9, DNAJC2, DNAJC6, DNMT1, DOC2A, DORIP1, DPF1, DPYSL4, E2F1, E2F2, E2F7, ECI1, EEF1A2, EIF3F, EIF4EBP1, ELF1, EMILIN1, ENO2, ENPP1, EP400, EPB41L4A, EPOP, ERCC6L, ESCO2, ESPL1, ETFBKMT, EXO1, EXOC1, FABP3, FABP5, FAM199X, FAM219A, FAM222A, FAM228B, FAM241B, FANCI, FAXDC2, FBXL15, FCHO1, FES, FGF6, FH, FKBP4, FLAD1, FOCAD, FOXM1, FOXO6, FSHB, GATAD1, GINS1, GINS4, GLB1L2, GLRX5, GLYCTK, GOLGB1, GOT1L1, GPATCH2L, GPR27, GPRASP1, GSTP1, HDGF, HDGFL2, HDHD5, HEATR5A, HJURP, HMGA1, HMGB3, HNRNPAB, ICMT, IDH2, IDNK, IGF2BP3, IGFBP4, IL1RN, ITM2B, ITPK1, IVD, JMJD8, KCNH2, KIAA0408, KIF14, KIF18B, KIF20A, KIF2C, KIFC1, KLHL23, KLHL3, KLHL42, KRCC1, KRI1, KRT15, KRT25, LONP1, LPXN, LRRC2, LRRC61, LYAR, MAP1A, MAP1LC3B2, MAPK8IP3, MCEE, MCM2, MCM3, MCM4, MEGF9, METTL1, METTL26, MFSD12, MGAT4B, MICAL2, MIIP, MINDY2, MLEC, MLF2, MRPS15, MRPS21, MSTO1, MTHFD2, MTMR6, MVB12B, MYBL2, MYL6B, NAB1, NANP, NAP1L1, NCAPD2, NCAPG, NCAPH2, NCOA4, NCS1, NDRG2, NDUFAF8, NDUFS6, NEK2, NHLH2, NHLRC2, NIPSNAP1, NIPSNAP3A, NLRP1, NLRX1, NME1, NMNAT1, NOC4L, NOCT, NOL6, NOP10, NOP14, NOP2, NR1H3, NRXN3, NUDC, NUDT1, NUF2, NUSAP1, ODC1, OPTC, ORAI3, P3H3, PAFAH1B1, PAGE1, PAK1IP1, PALM3, PAM16, PAPOLA, PARP1, PCLAF, PCNA, PCNP, PCYOX1, PHF11, PHGDH, PIGV, PIH1D2, PIM3, PINX1, PITRM1, PKLR, PKMYT1, PLA2G4F, PLEKHF1, PLEKHM3, PLEKHN1, PLPPR3, PMM2, PNCK, POLE, POLQ, POP7, PPIA, PRDX4, PRMT2, PRPF19, PSMG3, PSRC1, PTP4A2, PTPN22, PTTG1, PUS1, PWP2, PXDN, PYCR1, RAB11FIP2, RAB15, RACGAP1, RAD17, RAD54L, RAE1, RAN, RASL10B, RBM5, RBM7, RDX, RECQL4, REEP4, REEP5, RELCH, RETSAT, RIPK1, RITA1, RNASE4, RNF216, RNFT1, RNFT2, RPF2, RPL36AL, SLC66A3, TEDC1, TEDC2, VPS35L
